Paper: PMC3638125
Gene lists read by software from the paper's tables and supplementary files (Rummagene). Names were converted to human gene symbols, whatever the organism studied; row order is not kept.

Column: fendo-04-00050.nxml--Receptors
Caption: GPCR. This is illustrated, for example, with cholecystokinin and somatostatin receptors (Guillermet-Guibert et al., **2**)  Examples of Neuropeptide GPCRs with pro-tumoral activities and propertiesMC2RAT1RCCK2GLP-1RGHS-RMCHR1NMB-RNMU-R2NPY Y5-RNPY Y2-RNPY Y1-RNTSR1/3PTH-RPAC1PROKR1/2RXFP1UTRVPAC1GPR103
Genes (10): AGTR1, GHSR, GLP1R, MC2R, MCHR1, NMBR, NMUR2, QRFPR, RXFP1, VIPR1
